Paper: PMC3274173
Gene lists read by software from the paper's tables and supplementary files (Rummagene). Names were converted to human gene symbols, whatever the organism studied; row order is not kept.

Column: v1.xml-Table_1-Uniprot_name
Genes (52): ATP5F1B CACNB3 CTNNA2 RIMBP2 ACTB ATP1A3 ATP1B1 ATP5F1A TRIM21 ACTA2 ATP1A1 CAMK2A GRIP1 TUBA4A CAMK2B ERC2 CTNNB1 CAMK2D PGAM5 GABRB3 EML5 HSPD1 HSPA9 CASK ACTG1 EPB41L2 SPTBN1 PPFIA2 MYH10 GLUL GABRG2 GPHN TUBB2A TUBB RAPGEF4 EPB41 HSPA5 TUBB4B CACNA2D4 EPB41L3 PPP2R1A NEFL GABRA1 PCLO HSPA1B SAG TUBA1B BSN SRCIN1 ERC1 HSPA8 GABRB2

Column: v1.xml-Table_2-Uniprot_name
Genes (10): PABPC1 SCAI HNRNPM DDX5 H1-2 LMNB1 RBM14 MYEF2 RBFOX2 KDM1A

Column: v1.xml-Table_3-Uniprot_name
Genes (24): HDAC2 RPSA RPLP0 NSF SYT1 GNB1 PURB SYN1 ZNF516 TRAPPC9 SYN2 INA NLGN2 MYO6 EIF4A3 SYNGR3 DPYSL2 HTRA1 DDX17 FMR1 CLTC IMMT RPH3A ACAD9
